Source: Rummagene, which extracts columns of genes from supplementary tables. Genes are given as human symbols even where the study used another organism, and not in the table's order.

Genes (10): GLT8D2, GOLPH3, FOLH1, SLC27A3, CLINT1, SLC7A3, ALOX12, PTGDS, GABRA4, RWDD4
Column: ioad031.pdf-2-Gene_symbol

Genes (9): TLCD5, AMPH, RUNX1T1, PHTF2, PCDH9, FSD1, ZNF711, COL9A3, IL1A
Column: ioad031.pdf-4-Gene_symbol

Genes (5): LYN, GALNT17, RCC2, TRAPPC9, CADPS2
Column: ioad031.pdf-5-ALOX12

Genes (7): CADPS2, RCC2, GALNT17, ALOX12, AHSG, TRAPPC9, LYN
Column: ioad031.nxml--Unnamed_0
Caption: with lower expression in the HF treatment compared to the HF are displayed in **Table 5**  DEGs in the endometrium of heifers inseminated with frozen–thawed semen from HF relative to LF bulls. Top 10 genes with negative absFC values indicating lower expression in the HF treatmentAHSGALOX12BoLAWBSCR17TRAPPC9CADPS2RCC2LYN

Paper: PMC10266941
